Gene lists read by software from the paper's tables and supplementary files (Rummagene). Names were converted to human gene symbols, whatever the organism studied; row order is not kept.

Genes (21): SCN8A, CACNA1D, SCN1A, SCN2A, SCN5A, SCN10A, CACNA1H, CACNA1I, SCN7A, SCN9A, CACNA1B, SCN3A, NALCN, CACNA1A, CACNA1C, CACNA1G, SCN11A, CACNA1F, CACNA1E, SCN4A, CACNA1S
Column: membranes-11-00599.nxml--Gene
Caption: voltage-gated sodium channels, nine voltage-gated calcium channels, and a voltage-independent non-selective sodium leak channel (**Table 1**)  Number of missense variants in the human Cav1.2 and its paralogsCACNA1ACACNA1BCACNA1CCACNA1DCACNA1ECACNA1FCACNA1GCACNA1HCACNA1ICACNA1SNALCNSCN1ASCN2ASCN3ASCN4ASCN5ASCN7ASCN8ASCN9ASCN10ASCN11A

Paper: PMC8399957
